Paper: PMC3472090
Source: Rummagene, which extracts columns of genes from supplementary tables. Genes are given as human symbols even where the study used another organism, and not in the table's order.

Column: v1.xml-Table_7-Gene
Genes (10): CELSR2 DAAM2 GPM6A MEF2C NEUROD2 PLEKHA4 PRPH2 PTPRD SOBP SOX11
